Paper: PMC10667554
Source: Rummagene, which extracts columns of genes from supplementary tables. Genes are given as human symbols even where the study used another organism, and not in the table's order.

Column: mmc7.xlsx-6A-Deleted_tRNA_in_synXV-Anticodon
Caption: were deleted, which includes deletion of one copy from two-copy tRNAs (tG(CCC)O and tS(GCU)O; **Table S6**  Table S6. Copy number reduction of the tRNAs corresponding to each codon in synXV, related to Figures 5 and S4(A) Deleted tRNAs in synXV and their anticodon sequences.(B) The copy number of tRNAs grouped by anticodon sequences in BY4741 and synXV. The highlighted anticodons have reduced tRNA copy number in synXV.(C) The copy number of tRNAs grouped by the corresponding codons in BY4741 and synXV
Genes (8): SFXN1 ITGA2B TGM2 DOCK11 GUCY2C AGT CAT QPCT
